Paper: PMC12455977 (part 2 of 7)
Gene lists read by software from the paper's tables and supplementary files (Rummagene). Names were converted to human gene symbols, whatever the organism studied; row order is not kept.

Column: jvi.00829-25-s0002.xlsx-Supplementary_Table_2C-Unnamed_9
Genes (2415): A2M AAMP AARS1 ABCB1 ABCB11 ABCB6 ABCC1 ABCC2 ABCC3 ABCC4 ABCC5 ABCE1 ABHD12 ABHD14B ABI1 ABRACL ABRAXAS2 ACAA1 ACAT1 ACAT2 ACBD3 ACE ACER1 ACLY ACO1 ACO2 ACOT1 ACOT7 ACP1 ACP2 ACTA2 ACTB ACTBL2 ACTG1 ACTN1 ACTN4 ACTR10 ACTR1A ACTR1B ACTR2 ACTR3 ACY1 ACYP1 ADA ADAM10 ADAM15 ADAM17 ADAM9 ADCY10 ADD1 ADD3 ADGRA2 ADGRE5 ADGRG1 ADGRL2 ADH5 ADK ADPGK ADPRS ADRM1 ADSL ADSS1 ADSS2 AFDN AFF1 AGFG1 AGL AGO1 AGO2 AGRN AGTRAP AHCY AHCYL1 AHCYL2 AHNAK AHNAK2 AHSA1 AIDA AIMP2 AK1 AKAP12 AKR1A1 AKR1B1 AKR1C3 AKR7A2 AKR7L ALAD ALB ALCAM ALDH16A1 ALDH1A1 ALDH1A2 ALDH1A3 ALDH3A1 ALDH7A1 ALDH9A1 ALDOA ALDOC ALPL ALYREF AMDHD2 AMPD2 ANK2 ANKH ANKRD13A ANKRD30BL ANKRD6 ANO10 ANO6 ANP32A ANP32B ANPEP ANTXR1 ANTXR2 ANXA1 ANXA11 ANXA13 ANXA2 ANXA3 ANXA4 ANXA5 ANXA6 ANXA7 AP1B1 AP1G1 AP1M1 AP1S1 AP1S2 AP2A1 AP2A2 AP2B1 AP2M1 AP2S1 AP3B1 AP3D1 AP3M1 AP3S1 AP4S1 APEH APEX1 APH1A API5 APMAP APOA1 APOE APP APRT AQP1 ARCN1 ARF1 ARF3 ARF4 ARF5 ARF6 ARFGAP1 ARFGEF1 ARFGEF2 ARFIP1 ARFIP2 ARFRP1 ARG1 ARHGAP1 ARHGAP18 ARHGAP29 ARHGAP42 ARHGDIA ARL1 ARL3 ARL6IP1 ARL6IP5 ARL8A ARL8B ARPC1A ARPC1B ARPC2 ARPC3 ARPC4 ARPC5 ARPC5L ARSB ASAH1 ASCC1 ASL ASNS ASPH ASRGL1 ASS1 ATG3 ATIC ATL3 ATP11A ATP11B ATP11C ATP13A3 ATP1A1 ATP1A3 ATP1A4 ATP1B1 ATP1B3 ATP2A2 ATP2B1 ATP2B4 ATP2C1 ATP5F1A ATP5F1B ATP6AP1 ATP6AP2 ATP6V0A1 ATP6V0A2 ATP6V0C ATP6V0D1 ATP6V1A ATP6V1B1 ATP6V1B2 ATP6V1C1 ATP6V1D ATP6V1E1 ATP6V1G1 ATP6V1H ATP7A ATP8A1 ATP9A ATP9B ATXN10 B4GALT1 B4GALT4 B4GALT7 B4GAT1 BABAM2 BAG2 BAG3 BAG5 BAG6 BAIAP2 BASP1 BAX BCAM BCAP31 BCAT1 BCL2 BCL2L1 BDH2 BET1L BICD2 BID BIN1 BKGD BLMH BLVRA BLVRB BNIP2 BPGM BPNT1 BPNT2 BROX BSDC1 BSG BST1 BTF3L4 BTN2A1 BTN3A2 BUB3 BZW2 C11orf68 C17orf75 C1GALT1 C1GALT1C1 C2CD5 C5orf15 CA2 CAB39 CACFD1 CACNA2D1 CACYBP CALD1 CALHM2 CALHM5 CALM1 CALR CALU CAND1 CANT1 CANX CAP1 CAP2 CAPG CAPN1 CAPN2 CAPN5 CAPNS1 CAPNS2 CAPRIN1 CAPZA1 CAPZA2 CAPZB CARM1 CARS1 CASC3 CASK CASP3 CASP7 CAST CAT CAV1 CAV2 CAVIN1 CAVIN3 CBR1 CBR3 CC2D1A CC2D1B CCDC124 CCDC126 CCDC18 CCDC22 CCDC33 CCDC93 CCNY CCT2 CCT3 CCT4 CCT5 CCT6A CCT7 CCT8 CD109 CD151 CD200 CD248 CD276 CD2AP CD36 CD40 CD44 CD46 CD47 CD55 CD58 CD59 CD63 CD68 CD70 CD81 CD82 CD9 CD99 CD99L2 CDC37 CDC42 CDC50A CDC50B CDCP1 CDH11 CDH13 CDH17 CDH2 CDH6 CDHR2 CDIPT CDK2 CDK6 CDV3 CEMIP2 CERT1 CETN2 CFDP1 CFL1 CFL2 CHMP1A CHMP1B CHMP2A CHMP2B CHMP3 CHMP4A CHMP4B CHMP5 CHMP6 CHORDC1 CHP1 CHRM2 CHST14 CIRBP CKAP4 CKAP5 CKB CLCN3 CLDN1 CLDN12 CLDN9 CLDND1 CLEC16A CLEC2B CLIC1 CLIC4 CLINT1 CLIP1 CLMP CLN3 CLPTM1L CLSTN1 CLTA CLTB CLTC CLTCL1 CLU CMBL CMPK1 CMTM3 CMTM6 CMTR1 CNBP CNDP2 CNIH4 CNN1 CNN2 CNN3 CNNM4 CNOT1 CNOT12 CNOT3 CNOT7 CNP CNRIP1 COASY COL1A1 COL4A1 COL4A2 COL6A1 COL6A3 COL7A1 COLEC12 COLGALT1 COMMD10 COMMD2 COMMD3 COMMD4 COMMD7 COMMD8 COMMD9 COMT COPA COPB1 COPB2 COPE COPG1 COPS2 COPS3 COPS4 COPS5 COPS6 COPS7A COPZ1 CORO1B CORO1C COTL1 CPD CPM CPNE1 CPNE2 CPNE3 CPNE7 CPNE8 CPPED1 CRABP2 CRIP2 CRK CRKL CRTAP CRYAB CRYZ CRYZL1 CS CSE1L CSK CSNK1A1 CSNK1A1L CSNK1D CSNK1G1 CSNK1G2 CSNK2A1 CSNK2A2 CSNK2B CSPG4 CSRP1 CSRP2 CSTB CSTF3 CTBP2 CTH CTNNA1 CTNNB1 CTNNBL1 CTNND1 CTPS1 CTSA CTSB CTSD CTSL CTTN CUL1 CUL2 CUL3 CUL4A CUL4B CUL5 CUTA CXADR CXCL2 CYB561D2 CYB5B CYB5R2 CYB5R3 CYBRD1 CYCS CYFIP1 CYFIP2 CYGB CYRIB CYSTM1 CYTH3 CZIB DAB2 DAD1 DAG1 DAGLA DAGLB DARS1 DAZAP1 DBI DBN1 DBNL DCBLD1 DCBLD2 DCD DCPH1 DCPS DCTD DCTN1 DCTN2 DCTN3 DCTN4 DCUN1D1 DCXR DDAH1 DDAH2 DDB1 DDOST DDR2 DDX1 DDX17 DDX39B DDX3X DDX3Y DDX42 DDX5 DDX6 DEGS1 DENR DERA DERL1 DGKA DHRS7 DHX15 DHX36 DHX9 DIAPH1 DIP2B DLD DLEC1 DLG1 DNAJA1 DNAJA2 DNAJB1 DNAJB11 DNAJB2 DNAJB4 DNAJC13 DNAJC5 DNAJC7 DNAJC8 DNAJC9 DNASE1L1 DNM1L DNM2 DNPEP DNPH1 DOCK10 DOCK9 DOP1A DOP1B DPCD DPP3 DPP4 DPP7 DPP9 DPYD DPYSL2 DPYSL3 DPYSL4 DPYSL5 DRC10 DRG1 DSC1 DSG1 DSG2 DSP DSTN DTD1 DTYMK DUSP14 DUSP3 DUT DYNC1H1 DYNC1I2 DYNC1LI1 DYNC1LI2 DYSF EBP ECE1 ECHDC1 ECM1 ECPAS EDF1 EDIL3 EEA1 EEF1A1 EEF1A2 EEF1B2 EEF1D EEF1G EEF2 EEPD1 EFCAB14 EFHD1 EFHD2 EFNB1 EFNB2 EFR3A EGFR EGLN1 EHD1 EHD2 EHD3 EHD4 EHHADH EIF1 EIF1AX EIF2B1 EIF2S1 EIF2S2 EIF2S3 EIF3A EIF3B EIF3C EIF3E EIF3F EIF3G EIF3H EIF3I EIF3J EIF3K EIF3L EIF3M EIF4A1 EIF4A2 EIF4A3 EIF4B EIF4E EIF4E2 EIF4G1 EIF4G2 EIF4H EIF5 EIF5A EIF6 ELAVL1 ELMO2 ELOB EMB EMC1 EMC7 EMD EMG1 EML2 EML6 EMP3 ENAH ENDOD1 ENG ENO1 ENO2 ENO3 ENOPH1 ENPP1 ENPP4 ENPP5 ENTPD1 ENTPD3 EPB41L1 EPB41L2 EPB41L3 EPCAM EPDR1 EPHA2 EPHB2 EPHB3 EPHX1 EPN3 EPRS1 EPS15 EPS15L1 EPS8 ERAP1 ERCC4 ERGIC1 ERGIC3 ERLIN1 ERO1A ERP29 ERP44 ESD ESYT1 ESYT2 ETF1 EVA1A EVA1B EWSR1 EXOC2 EXOC3 EXOC4 EXOC5 EXOC6B EXOC7 EXOC8 EXOSC4 EZR F11R F3 FABP3 FABP5 FAF1 FAH FAHD1 FAM107B FAM114A1 FAM114A2 FAM177A1 FAM219B FAM234A FAM234B FAM3A FAM3C FAP FAR1 FARP1 FARSA FARSB FAS FASN FAT1 FAT4 FBLN1 FBXL20 FCGRT FDPS FERMT2 FEZ2 FH FHIP2A FHL1 FIBP FILIP1 FIS1 FKBP10 FKBP11 FKBP15 FKBP1A FKBP2 FKBP3 FKBP4 FKBP9 FLG2 FLII FLNA FLNB FLNC FLOT1 FLOT2 FLVCR1 FMNL3 FN1 FN3KRP FNBP1L FNTA FOLR1 FRYL FSCN1 FSTL1 FTH1 FTL FTO FUBP1 FUCA1 FUS FXYD2 FZD1 FZD2 FZD7 G3BP1 G3BP2 G6PD GAA GABARAPL2 GALE GALM GALNT1 GALNT2 GALNT5 GALNT7 GANAB GAPDH GARS1 GART GAS1 GATD1 GBA1 GBE1 GBF1 GBP1 GCLC GCLM GDE1 GDI1 GDI2 GET3 GET4 GFPT1 GFUS GGA3 GGCT GGPS1 GGT1 GGT5 GGT7 GIPC1 GJA1 GLB1 GLB1L2 GLG1 GLIPR1 GLIPR2 GLMN GLMP GLO1 GLOD4 GLRX3 GLT8D1 GLT8D2 GLTP GLUD1 GLUL GMFB GMPPA GMPPB GMPR2 GMPS GNA11 GNA13 GNAI1 GNAI2 GNAI3 GNAO1 GNAQ GNAS GNB1 GNB1L GNB2 GNB4 GNG12 GNPDA1 GNPDA2 GNPNAT1 GNS GOLGA7 GOLGA7B GOLIM4 GOLM1 GOLM2 GOLPH3 GOLT1B GOSR1 GOT1 GOT2 GPC1 GPC4 GPI GPN1 GPNMB GPR107 GPR108 GPR176 GPRC5A GPRC5B GPRC5C GPS1 GPX4 GRB2 GRHPR GRIK5 GSDMA GSDMD GSDME GSK3A GSN GSPT1 GSR GSS GSTM2 GSTM3 GSTO1 GSTP1 GSTT1 GSTZ1 GUSB GYG1 GYPC GYS1 H1-8 H2AC25 H2BC5 H4C16 H6PD HACD3 HACD4 HACL2 HAGH HARS1 HBD HCFC1 HCFC2 HDDC2 HDGF HDHD2 HEATR5A HEATR5B HEBP2 HECTD4 HEXA HEXB HFE HGS HGSNAT HIF1AN HINT1 HLA-A HLA-B HLA-C HLA-F HM13 HMBS HMGCS1 HMOX2 HNRNPA1 HNRNPA2B1 HNRNPA3 HNRNPAB HNRNPC HNRNPD HNRNPDL HNRNPF HNRNPH1 HNRNPK HNRNPM HNRNPR HOMER3 HOOK3 HPCAL1 HPRT1 HRAS HS1BP3 HS2ST1 HSD17B12 HSD17B4 HSP90AA1 HSP90AB1 HSP90B1 HSPA1A HSPA2 HSPA4 HSPA4L HSPA5 HSPA8 HSPA9 HSPB1 HSPBP1 HSPD1 HSPG2 HSPH1 HTT HUWE1 HYAL2 HYCC1 HYDIN HYOU1 IAH1 IARS1 ICAM1 ICAM5 ICOSLG IDE IDH1 IDI1 IER3IP1 IFI35 IFITM1 IFITM2 IFITM3 IFT25 IGBP1 IGF1R IGF2R IGFBP3 IGFBP6 IGFBP7 IGSF8 IKBIP ILF2 ILF3 ILK IMPA1 IMPDH2 INF2 INPP1 INPP5A INPPL1 IPO4 IPO5 IPO7 IPO9 IQGAP1 ISOC1 IST1 ISYNA1 ITFG1 ITGA1 ITGA11 ITGA2 ITGA3 ITGA4 ITGA5 ITGA6 ITGA8 ITGAV ITGB1 ITGB3 ITGB4 ITGB5 ITGB6 ITM2B ITPA JAM3 JTB JUP KARS1 KATNAL2 KCNH7 KCTD12 KDELR1 KDELR2 KDELR3 KHDRBS1 KHDRBS2 KHDRBS3 KHSRP KIAA0319L KIAA1549 KIAA2013 KIF2A KIF5B KIRREL1 KLC1 KLC2 KLC4 KPLCE KPNA3 KPNA4 KPNB1 KPRP KRT1 KRT10 KRT14 KRT16 KRT17 KRT2 KRT20 KRT25 KRT27 KRT3 KRT33A KRT35 KRT5 KRT6A KRT7 KRT71 KRT77 KRT78 KRT80 KRT83 KRT9 KTN1 KYAT3 KYNU L1CAM LACTB2 LAMA4 LAMB1 LAMC1 LAMP1 LAMP2 LAMTOR1 LAMTOR2 LAMTOR3 LAMTOR4 LANCL1 LANCL2 LAP3 LARS1 LASP1 LCP1 LDHA LDHB LDLR LENG1 LEPROT LGALS1 LGALS3 LGALS3BP LGMN LGSN LHFPL2 LIMA1 LIN7C LIPA LMAN1 LMAN2 LMAN2L LMBRD1 LMBRD2 LMCD1 LMNA LMNB2 LMO7 LNPEP LPAR1 LPP LRATD2 LRBA LRP1 LRP8 LRPAP1 LRRC15 LRRC32 LRRC40 LRRC57 LRRC59 LRRC8A LRRC8C LRRFIP1 LRRFIP2 LRRN4CL LSM2 LSM8 LSR LSS LTA4H LUZP1 LYN LYPD1 LZIC LZTFL1 M6PR MACF1 MAGOHB MAN2A1 MAN2B1 MANEA MANF MAP1B MAP1LC3A MAP1LC3B2 MAP4 MAPK1 MAPK15 MAPK3 MAPRE1 MAPRE3 MARCKS MARVELD1 MAT2A MAT2B MB21D2 MBLAC2 MBOAT7 MCAM MCM3 MCOLN1 MCTS1 MDH1 MDH2 ME1 MEAK7 MEGF9 MELTF MEMO1 METAP2 METTL9 MFGE8 MFSD1 MFSD12 MFSD6 MGAT1 MGAT2 MGAT5 MGLL MGST1 MGST2 MGST3 MIEN1 MIF MINK1 MINPP1 MITD1 MLEC MME MMP14 MMP2 MOB1A MOB1B MOGS MON2 MOXD1 MPDU1 MPRIP MPZL1 MRAS MRC2 MRGPRF MRI1 MSN MTAP MTDH MTHFD1 MTM1 MTMR6 MTMR9 MTREX MVD MVP MXRA8 MYADM MYCBP MYDGF MYG1 MYH10 MYH14 MYH9 MYL12B MYL6 MYL6B MYL9 MYLK MYO1B MYO1C MYO1D MYO1E MYO5B MYO6 MYOF NAA25 NAA40 NACA NAGK NAGLU NAGPA NAMPT NANS NAP1L1 NAP1L4 NAPA NAPG NAPRT NARS1 NASP NAXE NCAM1 NCEH1 NCK1 NCK2 NCKAP1 NCLN NCS1 NCSTN NDE1 NDFIP1 NDRG1 NDRG3 NDUFAF4 NECAP1 NECAP2 NECTIN2 NECTIN3 NEDD4 NEDD4L NEGR1 NELFB NEXN NF2 NFASC NHERF1 NHERF2 NIBAN1 NIBAN2 NIF3L1 NIPSNAP3A NIT1 NIT2 NLE1 NLN NME1 NME2 NMI NMT1 NNMT NOL3 NOMO3 NONO NOTCH2 NPC1 NPC2 NPEPL1 NPEPPS NPLOC4 NPM1 NPR2 NPRL3 NPTN NQO1 NQO2 NRAS NRBP1 NRDC NRP1 NRP2 NSDHL NSFL1C NT5C2 NT5DC1 NT5E NUCB1 NUCB2 NUCLEOLIN NUDC NUDCD3 NUDT13 NUDT16 NUDT16L1 NUDT21 NUDT5 OAS3 OCLN OGA OGDH OLA1 ORAI1 OSBP OSBPL1A OSGEP OSTC OSTF1 OTUB1 OXSR1 OXTR P2RX4 P3H1 P4HA1 P4HB PA2G4 PABPC1 PABPC4 PACC1 PACS1 PACSIN2 PACSIN3 PAFAH1B1 PAFAH1B2 PAFAH1B3 PAG1 PAICS PAIP1 PAK2 PALLD PALM PALM2AKAP2 PALS1 PAM PANX1 PARK7 PARP12 PARP4 PARVA PATL1 PAWR PBDC1 PBLD PCBP1 PCBP2 PCK1 PCMT1 PCNA PCNX3 PCYOX1 PCYT1A PCYT2 PDAP1 PDCD10 PDCD1LG2 PDCD5 PDCD6 PDCD6IP PDCL3 PDE11A PDGFRB PDIA3 PDIA4 PDIA6 PDLIM1 PDLIM4 PDLIM5 PDLIM7 PDXK PEA15 PEBP1 PEDS1 PEF1 PEPD PERP PFAS PFDN2 PFDN4 PFKL PFKM PFKP PFN1 PGAM1 PGAP6 PGD PGK1 PGK2 PGLS PGM1 PGM2 PGM2L1 PGM3 PGP PGRMC1 PGRMC2 PHB1 PHB2 PHGDH PHLDB1 PHLDB2 PI4K2A PI4K2B PI4KA PICALM PIEZO1 PIGK PIN1 PIN4 PIP PIP4K2A PIP4P1 PIR PITPNA PITPNB PKLR PKM PKP3 PLAUR PLBD2 PLCB3 PLCB4 PLCD1 PLCD3 PLCG1 PLD3 PLEC PLEKHA5 PLEKHO2 PLIN3 PLOD1 PLOD3 PLP2 PLPBP PLPP1 PLPP2 PLPP3 PLS1 PLS3 PLSCR1 PLSCR3 PLSCR4 PLXDC2 PLXNA1 PLXNA2 PLXNB1 PLXNB2 PLXNC1 PLXND1 PMM2 PNP PNPO PODXL POLD1 POLR2G PON2 POR POTEF POTEJ PPA1 PPCS PPFIBP1 PPIA PPIB PPIC PPIL3 PPL PPM1B PPM1F PPM1H PPME1 PPP1CA PPP1CB PPP1CC PPP1R12A PPP1R18 PPP1R21 PPP1R7 PPP2CA PPP2CB PPP2R1A PPP2R2A PPP2R2D PPP2R5A PPP2R5C PPP2R5D PPP2R5E PPP3CA PPP3CB PPP5C PPP6R3 PRAF2 PRCP PRDX1 PRDX2 PRDX3 PRDX4 PRDX5 PRDX6 PREP PREPL PRKAA1 PRKACA PRKAR1A PRKAR2A PRKCA PRKCSH PRMT1 PRMT5 PRNP PROCR PRPS1 PRPS2 PRPSAP1 PRPSAP2 PRRC1 PRSS1 PRSS3 PRSS8 PRXL2A PSAP PSAT1 PSEN1 PSMA1 PSMA2 PSMA3 PSMA4 PSMA5 PSMA6 PSMA7 PSMB1 PSMB2 PSMB3 PSMB4 PSMB5 PSMB6 PSMB7 PSMB8 PSMB9 PSMC3 PSMC5 PSMC6 PSMD1 PSMD11 PSMD12 PSMD13 PSMD14 PSMD2 PSMD3 PSMD4 PSMD5 PSMD6 PSMD7 PSMD8 PSMD9 PSME1 PSME2 PSME3 PSMG1 PSMG2 PSPC1 PSPH PTBP1 PTGFRN PTGR1 PTK2 PTK7 PTMA PTMS PTP4A1 PTP4A2 PTPA PTPN11 PTPN23 PTPRA PTPRG PTPRJ PTPRK PTPRM PTRH2 PTTG1IP PURA PVR PWP1 PXYLP1 PYCARD PYCR3 PYGB PYGL PYM1 PZP QARS1 QDPR QPRT QSOX2 RAB10 RAB11A RAB11B RAB12 RAB14 RAB18 RAB1A RAB1B RAB21 RAB22A RAB23 RAB27B RAB2A RAB2B RAB31 RAB32 RAB33B RAB34 RAB35 RAB3GAP1 RAB4A RAB4B RAB5A RAB5B RAB5C RAB6A RAB6B RAB6D RAB7A RAB8A RAB8B RAB9A RABAC1 RABEP1 RABGAP1 RABGEF1 RAC1 RACK1 RAD23A RAD23B RAE1 RAI14 RALA RALB RAN RANBP1 RANBP17 RANGAP1 RAP1A RAP1B RAP1GDS1 RAP2B RAP2C RARS1 RASA1 RASA3 RBBP4 RBKS RBM3 RBM8A RBMX RBP1 RBX1 RCC2 RCN1 RCN2 RCN3 RDX RECK REEP5 RELCH RER1 RET RETREG3 REXO2 RFNG RFTN1 RHEB RHOA RHOB RHOC RHOG RIC8A RILPL1 RNF11 RNF13 RNH1 RNPEP RO60 ROCK2 ROR2 RP2 RPL10A RPL11 RPL12 RPL18 RPL22 RPL27 RPL30 RPL5 RPL6 RPLP0 RPLP1 RPLP2 RPN1 RPN2 RPRD1B RPS10 RPS12 RPS13 RPS14 RPS16 RPS17 RPS18 RPS19 RPS2 RPS20 RPS21 RPS24 RPS25 RPS28 RPS3 RPS3A RPS4X RPS5 RPS6 RPS7 RPS8 RPS9 RPSA RRAGB RRAGC RRAGD RRAS RRAS2 RS1 RSPRY1 RSU1 RTCB RTN3 RTN4 RTN4RL2 RTRAF RUVBL1 RUVBL2 RWDD1 S100A1 S100A10 S100A11 S100A13 S100A16 S100A2 S100A4 S100A6 S1PR2 SAE1 SAGE1 SAR1A SARNP SARS1 SASH1 SBDS SCAMP1 SCAMP2 SCAMP3 SCAMP4 SCARB1 SCARB2 SCFD1 SCIN SCRN1 SCRN2 SCYL1 SCYL2 SDC2 SDC4 SDCBP SDCBP2 SDF4 SEC11A SEC13 SEC22B SEC23A SEC23B SEC23IP SEC24A SEC24B SEC24C SEC24D SEC31A SEC61B SEC63 SELENBP1 SELENOI SEMA3G SEMA7A SEPHS1 SEPTIN11 SEPTIN2 SEPTIN6 SEPTIN7 SEPTIN8 SEPTIN9 SERBP1 SERINC1 SERPINA1 SERPINB1 SERPINB12 SERPINB13 SERPINB2 SERPINB5 SERPINB6 SERPINB8 SERPINB9 SERPINE1 SERPINE2 SERPINH1 SET SETD3 SETD7 SF1 SF3B3 SFN SFPQ SFT2D2 SFT2D3 SFXN1 SGCB SGCD SGCE SGMS1 SGTA SH3BGRL SH3BGRL3 SH3BP5L SH3GL1 SH3GLB1 SH3GLB2 SH3KBP1 SHC1 SHISA4 SHMT1 SHOC2 SHROOM3 SIRPA SKIC8 SKP1 SLC11A2 SLC12A2 SLC12A4 SLC12A7 SLC12A9 SLC16A1 SLC16A2 SLC16A3 SLC16A7 SLC17A5 SLC18A3 SLC1A1 SLC1A3 SLC1A4 SLC1A5 SLC20A2 SLC22A15 SLC22A4 SLC25A13 SLC25A3 SLC25A4 SLC25A5 SLC25A6 SLC26A2 SLC26A6 SLC29A1 SLC29A3 SLC2A1 SLC2A10 SLC2A13 SLC2A2 SLC2A3 SLC2A4 SLC2A6 SLC30A1 SLC30A7 SLC33A1 SLC35A1 SLC35A2 SLC35A5 SLC35B1 SLC35B2 SLC35C1 SLC35E2B SLC35F6 SLC35H1 SLC36A1 SLC36A4 SLC37A3 SLC38A1 SLC38A10 SLC38A12 SLC38A2 SLC38A7 SLC38A9 SLC39A1 SLC39A10 SLC39A14 SLC39A3 SLC39A6 SLC39A8 SLC3A2 SLC41A1 SLC43A3 SLC44A1 SLC44A2 SLC46A1 SLC46A3 SLC49A4 SLC4A2 SLC4A4 SLC4A7 SLC50A1 SLC5A3 SLC5A6 SLC66A1 SLC6A6 SLC6A9 SLC75A1 SLC7A1 SLC7A5 SLC7A6 SLC8A1 SLC9A1 SLC9A6 SLC9A7 SLC9A8 SLC9D1 SLCO2A1 SLCO4A1 SLIT1 SLK SMAP1 SMPD3 SMS SMU1 SMYD5 SNAP23 SNAP29 SND1 SNF8 SNRPA1 SNRPB SNRPD2 SNRPD3 SNRPE SNTB1 SNTB2 SNX1 SNX12 SNX18 SNX2 SNX3 SNX5 SNX6 SNX8 SNX9 SOAT1 SOD1 SORBS1 SORBS3 SORD SORT1 SPAG9 SPATA7 SPCS2 SPCS3 SPG21 SPICE1 SPNS1 SPNS2 SPPL2A SPR SPRY2 SPRYD7 SPTAN1 SPTBN1 SPTLC1 SQSTM1 SRC SRGAP1 SRM SRP14 SRP19 SRP9 SSB SSR1 SSR3 SSR4 SSRP1 ST13 ST3GAL1 ST3GAL4 STAB2 STAM STAM2 STAMBP STARD3NL STAT1 STEAP3 STIM1 STIMATE STIP1 STK10 STK24 STK26 STMN1 STOM STOML2 STRAP STRN STT3A STT3B STUB1 STX10 STX12 STX16 STX2 STX3 STX4 STX5 STX6 STX7 STX8 STXBP1 STXBP2 STXBP3 STXBP5 SUB1 SUGT1 SUMO3 SURF4 SUSD2 SV2A SVIP SWAP70 SYAP1 SYNCRIP SYNGR1 SYNGR2 SYP SYPL1 SYPL2 SYS1 SYT1 TAB1 TACSTD2 TAF15 TAGLN TAGLN2 TALDO1 TARS1 TATDN1 TBC1D13 TBC1D22A TBCA TBCD TCEA1 TCIRG1 TCP1 TECTA TENM3 TES TFG TFPI TFRC TGFB1I1 TGM1 TGM2 TGOLN2 THBS1 THOP1 THUMPD1 THY1 TIA1 TIAL1 TIGAR TIMP1 TIMP2 TIPRL TJP1 TKFC TKT TLN1 TLR3 TM2D2 TM9SF1 TM9SF2 TM9SF3 TM9SF4 TMBIM1 TMCO1 TMED1 TMED10 TMED2 TMED4 TMED5 TMED7 TMED9 TMEM106B TMEM109 TMEM119 TMEM123 TMEM127 TMEM134 TMEM138 TMEM165 TMEM167A TMEM168 TMEM179B TMEM181 TMEM184B TMEM184C TMEM192 TMEM205 TMEM219 TMEM222 TMEM230 TMEM243 TMEM259 TMEM267 TMEM33 TMEM43 TMEM47 TMEM50A TMEM50B TMEM51 TMEM63A TMEM63B TMEM67 TMEM87A TMEM87B TMEM94 TMEM97 TMPO TMSB10 TMSB4X TMTC3 TMX1 TMX2 TMX3 TMX4 TNFRSF10B TNFRSF12A TNFSF13B TNIK TNPO1 TOLLIP TOM1 TOM1L1 TOM1L2 TP53I3 TPBG TPCN2 TPD52 TPD52L2 TPI1 TPM1 TPM2 TPM3 TPM4 TPP1 TPP2 TPR TPRG1L TPT1 TRAP1 TRAPPC1 TRAPPC2 TRAPPC3 TRAPPC4 TRAPPC5 TRAPPC6B TRHDE TRIM25 TRIOBP TRIP10 TRNT1 TRPM4 TSG101 TSN TSNAX TSPAN10 TSPAN13 TSPAN14 TSPAN15 TSPAN3 TSPAN31 TSPAN4 TSPAN6 TSPAN8 TSPAN9 TTC1 TTC38 TTC39C TTC7A TTYH3 TUBA1A TUBA1B TUBB TUBB2A TUBB3 TUBB4A TUBB4B TUBB6 TUBG1 TUBG2 TVP23C TWF1 TWF2 TXN TXNDC17 TXNDC5 TXNL1 TXNL4A TXNRD1 TYMP U2AF1 U2AF2 UAP1 UAP1L1 UBA1 UBA52 UBAP2L UBB UBE2D3 UBE2G1 UBE2H UBE2K UBE2L3 UBE2M UBE2N UBE2V1 UBE2Z UBIAD1 UBLCP1 UBR4 UCHL1 UCHL3 UFC1 UFD1 UFM1 UGDH UGGT1 UGP2 UNC93B1 UPF1 UQCC2 UQCRC1 UQCRC2 UQCRFS1 UROD USH2A USO1 USP12 USP14 USP46 USP5 UTRN VAC14 VAMP2 VAMP3 VAMP4 VAMP5 VAMP7 VAMP8 VANGL1 VARS1 VASN VASP VAT1 VBP1 VCAN VCL VCP VDAC1 VDAC2 VDAC3 VGF VIM VIPAS39 VKORC1L1 VPS13C VPS26A VPS26B VPS26C VPS29 VPS33A VPS33B VPS35 VPS35L VPS36 VPS45 VPS4B VPS51 VSIR VTA1 VTI1A VTI1B VTN WARS1 WASF2 WASHC2C WASHC3 WASHC4 WASHC5 WDR1 WDR11 WDR13 WDR20 WDR45B WDR48 WDR73 WDR77 WFS1 WIPF1 WLS WWC2 XPNPEP1 XPO1 XPO6 XRCC6 YARS1 YBX1 YIF1A YIPF3 YIPF4 YIPF6 YKT6 YTHDF3 YWHAB YWHAE YWHAG YWHAH YWHAQ YWHAZ ZDHHC12 ZDHHC17 ZDHHC20 ZDHHC3 ZDHHC5 ZMPSTE24 ZYX
